Paper: PMC11087722
Gene lists read by software from the paper's tables and supplementary files (Rummagene). Names were converted to human gene symbols, whatever the organism studied; row order is not kept.

Column: mmc12.xlsx-Sheet1-Unnamed_5
Genes (44): ANTXR2, POGLUT3, PGCKA1, TSHZ2, RMDN1, MGAT1, IRX5, RALY, SCOC, STAU2, SLC2A5, APOB, MIIP, CWC22, MRTFB, ATOSA, LIPC, WIPI2, ADARB2, ANKRD28, CACNA2D1, LAMA2, CHRNA7, PTPN11, GRIA1, TFCP2L1, LINGO3, MBTD1, MSANTD1, CFAP20, GBA3, GRIK3, POMGNT2, BMPR2, ASCL3, DTX4, EIF3L, HDAC4, CTNNA1, GRID2, ALK, RBMS1, CACNA2D2, ANKRD46

Column: mmc12.xlsx-Sheet1-Unnamed_9
Genes (16): GPC2, SASH1, NRP1, SIK2, CACNA2D1, SLC9D1, HGF, MNX1, PABIR1, ADAMTS5, STAM, DPY19L1, PTPRN2, ASIP, TENM3, BMPR2
